Gene lists read by software from the paper's tables and supplementary files (Rummagene). Names were converted to human gene symbols, whatever the organism studied; row order is not kept.

Genes (1904): BANF1, TRAPPC6A, RPA2, PES1, PITHD1, TMEM126A, CD82, VAPA, ENOPH1, COXFA4L3, MFSD1, WBP2, TAX1BP1, GZMA, ARAP1, H2AJ, TIMM8B, R3HDM4, G6PC3, CYBA, ETHE1, QDPR, EPHX1, CD63, PILRB, HSPD1, FNTA, UBE2L6, CYBRD1, NCEH1, MBNL3, RASSF3, FAABTP, ATP6AP1, HP1BP3, LAMTOR1, YIF1A, DDX3Y, NPC2, BRAP, RAB11A, CIB1, BAZ2B, TRMT10C, PIGS, RAP1A, PIGK, TXNL4A, UBXN6, YIPF6, TRMT112, ATP5F1E, OGFRL1, PGRMC2, SYAP1, PTRHD1, CUTA, KMT2D, MYO1F, NR4A1, CFD, MFAP1, SARAF, PLXNB2, COMMD1, ISCU, ANXA5, MAF1, ZNF581, GUCD1, UNC50, TRAPPC1, SUCNR1, NGRN, ADD3, JMJD8, PSMB3, LAPTM5, RHEB, SGSH, ANAPC15, TMEM254, PAF1, PFDN2, GRHPR, SMIM26, CETN2, SLC40A1, PCED1A, MYO15B, BLOC1S2, UFM1, ADORA3, CCDC28A, NECAP2, ANO6, TCF25, TRIM34, SPTY2D1, EOMES, COX8A, ZMIZ2, SERINC3, ITPK1, CD74, CTSH, ATP5MC3, CAT, ZCRB1, TYMP, PRDX6, C11orf58, TMEM134, ABR, FIGNL2, TMEM259, SDF2L1, TAF12, ABCC1, CST3, GGA2, ATP6V0B, MAPK8IP3, MTPN, AP1B1, CCDC88A, CRYBB1, TM7SF3, CHMP5, RELT, BCAP31, TSPAN33, HERPUD1, FAH, C1QA, IAH1, NOP53, TMEM69, TCP1, RAB5C, EDF1, ZDHHC4, SLC35F6, SF3B4, CCDC12, COQ10B, XBP1, DOCK10, ATP6V1A, CNPY3, ARGLU1, PSMB1, COX7A2, LMAN1, DCK, TUBB4B, TRAPPC4, CYB5A, RNF7, KDELR1, CHPT1, SLC44A1, FOSB, PID1, IDI1, NUDT9, CDK2AP1, TEP1, CNPY2, TRIR, DARS1, CCPG1, CTSL, NDUFA13, C5orf15, TCEAL3, CHCHD10, EIF4A3, CLN5, SLC16A1, ARPC4, PDIA6, LTC4S, TM2D2, SERINC1, SMIM29, DNASE2, BECN1, BROX, RAC2, SNX2, SMDT1, PDXK, UBE2E1, UBE2F, IRF7, CD36, HSPBP1, IGFBP4, STAMBP, CREG1, OSTF1, TLR7, DERL2, TXNDC15, ZMAT2, CD4, GATM, AGRN, ERP29, SLC39A6, SRI, PRDX1, MAF, AHCYL1, SIRAL1, SZRD1, ALOX5AP, GET1, PSMB2, CFLAR, MAIP1, RGS10, SRD5A3, GLRX, HES1, CETN3, COPZ1, VMA22, TSPO, RNASET2, CYCS, POLR2F, PFN1, ERP44, DMAC1, TM9SF3, CLIC2, GATA3, ZDHHC12, RUNX1, RMND5A, ELF4, LSM4, CDK4, RAB5IF, ERGIC2, COLGALT1, RHOB, PDCD1LG2, HSP90AB1, PBDC1, PPP1R15A, ARHGAP27, IER3, TCEAL8, TCIRG1, MT-ND4, CD180, FIBP, BACH1, CYP2S1, RAP2A, SSR4, C1orf162, PSMF1, ARHGEF10L, EIF2A, SRA1, MAK16, PGK1, ATM, PIGT, SLCO2B1, ALDH1A1, MSRB2, BLTP2, PPIC, C1QBP, CMTM6, LEPROT, ZCCHC8, NME2, NDUFC2, RGS18, SOAT1, TUBB2A, ETF1, TSR3, COX7B, EIF4EBP1, C12orf57, FAM177A1, VASP, RRAGD, TIMMDC1, WDFY4, AHRR, RAB1A, HSD17B10, UBE2G1, FBL, EIF4EBP2, OAS3, SCD, SELENOK, FXYD6, DNAJB1, CMPK1, ADIPOR1, CYFIP1, UQCRH, RPN1, SELENOT, NENF, DNM1, OST4, EBNA1BP2, RNF130, LCP1, RHOA, HNRNPU, ACADVL, DAP, CINP, COX7A2L, TMEM70, GHITM, MED29, RUVBL1, RNASEK, PTTG1IP, NDUFA1, ASF1A, GIMAP4, PPP4R3B, YWHAQ, NOAZFP, POLR2K, LRPAP1, CD302, HNRNPC, ARLN, RNASE1, CSTA, PRCP, PRNP, PDRG1, GNAI3, IL2RB, APOL4, MED18, SLC25A46, HRH1, OLFML3, JUND, PLK2, C18orf32, CAB39, DHRSX, TREM1, PPIA, CHCHD2, IK, NDUFC1, EHMT1, EIF4G2, MIF4GD, CHCHD1, LPAR6, PLSCR1, FCF1, H2AZ1, ACAA2, TGIF1, GDE1, XRCC5, AFDN, FBXO6, YWHAE, CCNL2, SEC11A, CSNK2A2, PMP22, PGRMC1, RBBP7, AMPD3, SLC38A7, MT-ND4L, HSD17B11, GPS2, SPAG7, CHLSN, UTP11, TXN2, CCDC9B, GGA1, GLMP, SDC4, TXNDC17, CCL2, RAB31, TMEM243, TNS3, RPP25, LEPROTL1, TEX264, ADPRS, IFNAR1, LRP11, EI24, DNMT1, DMXL2, MZT1, LACTB2, SNAPIN, IFI27L2, ATP5PB, CTSO, C1QC, APH1A, MS4A6A, HIF1A, MAT2A, UQCRB, CHP1, SRP54, RBM6, CD81, DNAJB4, ZNF385A, ATP5MF, PPDPF, MYADM, CORO7, TMEM14A, AIDA, EMC3, BCL2L13, EIF2AK1, HK3, WDR83OS, FZD2, HSPE1, MDH2, IKZF3, TMA7, IRAK1, DNAJA1, TM2D3, PDZD11, GID8, FAM89B, COX17, TMEM35B, CD55, SNW1, TENT2, P4HA1, CD68, MT-ND5, GORASP2, TNRC18, ROMO1, C14orf119, WSB1, SNX20, GCHFR, SYMPK, PEX19, SLC17A5, TMEM258, AIP, SGK1, ARHGAP45, POLR1D, ABCA1, TXNL1, EVA1B, RNF5, HINT2, EMC7, CCRL2, STX12, MACF1, NAAA, ABHD8, NDUFS8, YTHDF1, CNPPD1, H1-4, ATP5F1D, NDRG3, SC5D, PKIA, THAP11, YIF1B, LAPTM4A, MDM4, ARPC5, RALY, NDUFA6, JUNB, ABCC5, ANP32A, RTF2, C5AR1, COX6A1, BLVRB, ATG16L2, NDUFB3, CPNE3, FAM32A, NAA20, SAMHD1, CIMAP1B, SPARC, LRP1, CAPRIN1, TIMM10, GRAP2, ORMDL2, ARMC10, TRPM2, TGFA, ACAP3, PLEC, SNU13, CHCHD3, COMMD9, PSENEN, TMED1, DMAC2, MPP1, PEPD, NDUFB8, SH3BGRL, HSPA1B, NSL1, MCTP2, CALM2, TMBIM6, GNAQ, SNX3, IFIT2, GLIPR2, PSMC1, CITED2, C4orf33, GSK3A, S100A9, CIAO2A, GOLM1, COPRS, LYSET, DPY30, TMED9, SF3B5, ASAH1, PSME1, CCL4, MTHFR, MAGEH1, CFL1, FUCA2, PPP1R9B, TIA1, RAB34, PSMD6, SRSF9, NDUFB10, ARHGDIA, ELOVL5, TMEM123, STXBP2, RAB9A, TMEM9B, NCR3, CYB5R3, TRAPPC3, DNAJC15, PFDN6, PGLS, HACD3, HADHB, TESK1, CHMP4B, CISD3, KARS1, HSP90AA1, CAP1, SUMO3, H1-2, POLR2I, TNFAIP2, SEC23IP, ZFAND2A, TRAPPC5, UBE2D2, ELOF1, SEC61A1, SOCS3, SCARF1, PFDN1, SNX4, PDHB, S1PR1, COMMD7, DNAJC4, KLF2, GPR183, HBP1, IFITM2, NDUFAF4, ACADM, REEP3, CDC123, CLIC1, GPR34, PTMS, CCDC124, UBAC2, KLF4, RBM18, NDUFB2, C8orf33, DAZAP2, PHYH, BSG, LITAF, RNF139, TMEM176B, TAF8, PRKACB, MAGOH, TMEM248, FADS1, PSME3, PSMD12, UBL3, SH3GLB1, CRTAP, ZNF358, FMNL3, GOLT1B, H2BC21, NSA2, BST1, NABP2, YBX1, ALYREF, PCBD1, TMEM128, FLII, RTN3, CTSD, SEC11C, CD9, AVPI1, PPM1G, CYP51A1, CYSTM1, TOMM22, SSR3, RASGEF1B, CNIH1, PCBP1, GSTM3, MEA1, PLA2G4C, TMBIM4, ZAP70, TYROBP, NR4A2, TFEC, KAT5, PSMB8, TMEM183A, CTSS, DMTF1, TPP1, NFU1, ISG15, PLBD1, PXDC1, IKBKB, MAPK13, HSPA9, ADI1, NDUFB9, SNIP1, MTMR2, ADAMTSL4, UNC13B, LAMTOR5, CLDND1, ANXA4, AP1S1, NUDT21, COLEC12, CWC15, MPC1, COX16, CISD2, SSR1, AIG1, ARCN1, RP2, PHACTR4, WDR81, ELOVL1, BCAT1, AHNAK, EEF1B2, LAMTOR2, PREB, BUD23, DEK, EIF3M, PSMA4, CANX, TUBGCP6, HM13, OAZ1, SCP2, DCTN6, GOLGA7, LY96, HVCN1, FABP5, HMGCL, TEX261, GLA, ZEB2, ARHGAP4, SUMF2, CCNQ, NSMCE1, BST2, GEMIN6, HTATIP2, SRP68, TNFSF12, RER1, EIF2S1, PPP2CA, CRIP1, TOMM20, ADIPOR2, GNAI2, VPS8, C1orf54, CLPTM1, NUDT1, CERS4, IFIT1, RSU1, HSD17B4, ITPR2, VPS72, SEC61B, ATP6V0C, GBP2, RWDD1, CREB3, DCPH1, S100A10, CAPNS1, SLC66A3, CD27, EID1, CXCL16, PSMG1, PARP14, TCEAL9, PSMB9, PPP3CA, NCOA4, PCCB, ZCCHC17, TMEM176A, UBE2A, SERP1, SNX29, TNFRSF14, MAFF, PITPNA, COPZ2, LTAP1, NUCLEOLIN, PPP1CA, POP4, GYPC, MMGT1, PSMD4, MYDGF, RAPGEF1, ATP5F1C, PLAAT4, FECH, NDUFA12, CYBB, ALAD, VAT1, PRKACA, RABAC1, LGALS1, ATP5MK, PMPCB, PAQR8, NDUFS5, PARVG, VAMP7, SGPP1, GMIP, ANKRD10, ENY2, PGD, PLD3, CLCN7, DOCK4, GZF1, SIGMAR1, CHST11, ECI1, CCR1, SKAP1, SMPDL3A, SNRNP25, HSBP1, ACAT1, CCL3, DNAJB11, NSF, ABHD6, PAK2, DNAJC21, TMEM38B, TUBA1C, PRKAR1A, POLG2, SLC30A7, MDH1, VSIG4, TBL2, PLP2, HSPA13, CRYL1, CIAO2B, SRRM2, ANP32B, TMEM11, EMG1, KDELR2, DCAF12, TTYH3, CREBL2, SELENOS, UBE2D1, ID2, SSBP3, PPP6C, BAK1, FCER1G, STUB1, TNK2, IL10RB, STRAP, TMEM219, HSPA6, AHCY, VTA1, PLEKHM2, MRC1, SERINC2, CD86, MAT2B, PPCS, HNRNPF, EEF2, SCAMP3, VSIR, SIGLEC7, ELP5, COPS6, GADD45GIP1, TAB2, HADH, DDRGK1, HSDL2, INPPL1, ATG3, SLC35B1, VDAC2, ACTR10, AK1, SLC36A1, SLC31A1, PA2G4, ETFB, APRT, SPINT2, ATP6V1E1, NOTCH1, CTNNBL1, SREBF2, PLEKHF2, PSMB10, CAPZB, SORT1, EIF6, FNDC3B, CD48, TMX4, LRRC8C, RGS2, C9orf78, CCNG1, HACD2, DYNLL2, GNB2, NUDCD2, UBE2R2, ADCY7, TIMP2, C1QB, EPDR1, VMP1, TUSC2, TAX1BP3, STAT2, CD37, UQCR11, RAB8A, EBP, TTC7A, HCST, ATG101, GRINA, RAB5A, SUMO2, HADHA, CD163L1, MTCL2, NDUFA2, LMBRD1, SLC38A2, LSM6, LIPA, FABP3, NMI, PARP12, LAMTOR3, MED10, CTSC, PNPLA6, HGSNAT, VAMP3, HNRNPA3, TMEM60, PSMG2, EIF4E, TLN1, ERH, ISY1, SLC29A1, ARPC3, NAPA, SERPINB1, RAD23B, MAPK3, DNM2, COPS9, OSTC, ADAP2, API5, FMN1, CCR5, APOBEC3C, CCT4, BTBD2, MT-ND6, TMCO1, LDLRAD4, BEX3, BSCL2, VAMP8, ILF2, UBE2E2, LAMP1, CLEC2B, ARHGEF11, HIBADH, GNG2, BCKDK, HMGN1, FNBP4, THUMPD1, GSTP1, COXFA4, REXO2, UFC1, NDUFA3, ATP5MG, B2M, SNRPB2, SVBP, SLC7A7, CLTB, RCN1, FGD2, CD96, IFITM3, CALU, PREX1, IFI27, FMNL1, HEXB, CHMP2A, ATPAF1, CNBP, TMEM147, LDHB, C19orf53, TAF13, CLIC4, MPC2, GNPDA1, BASP1, DNTTIP2, STAB1, NDUFA11, PLA2G7, GM2A, TIPARP, ALKBH5, ATP1B3, STX16, CCNI, BCL2L2, BTF3L4, UHMK1, YIPF5, GNG5, ANXA1, SECTM1, TLR4, RNF167, ENSA, JAGN1, TRAM1, GLIPR1, IRF2, NDUFAB1, CD3E, LENG8, NIPSNAP2, COX14, GRPEL1, DERA, UBB, GET3, ALG3, SHOC2, NDUFB5, TERF2IP, ANKRD13D, NPM3, ATP6V0D1, VIM, RAB20, CD44, PSMD7, SDHB, RAD23A, PPP1R7, PLXND1, MAD2L2, SPCS1, ARL2, RRAGA, CPM, RNPS1, PSMC4, CD3G, CALM1, SLC25A6, PSEN1, STX11, AP2A2, NDUFAF3, TBC1D9B, PRKAG1, EIF4A1, GPX3, DYNLL1, RAC1, ENPP4, NDUFB6, NANS, ARPP19, SGTB, CD83, ITGAX, GZMK, EGFL7, EEF1G, DYNC1LI1, PRPF19, GALNT1, GSDME, SHISA5, SCAMP2, MAFG, ESD, OPTN, GOLPH3, SNRPD2, PRXL2A, GPN1, SYPL1, DPH3, AKAP9, NQO1, SNAPC2, SMIM30, CAPG, ARHGDIB, WNK1, TMEM107, NUPR1, MROH1, DNAJC3, SF3A2, IFFO1, DPYD, CCL13, BEX4, PLAAT3, ADA2, NDUFS6, MAP1LC3B, GPN3, TAGLN2, MAGT1, CBR1, WDR45B, HAX1, PLCB2, YIPF3, EGR1, CD300A, PSMC3, LYSMD2, NDUFB11, PPIL1, CSRNP1, FASN, ARF1, SERBP1, ATP6V1G1, SOD2, CTSB, IER3IP1, CIRBP, ARHGEF1, KLRB1, TOMM7, NFE2L2, HSPB1, FTL, DPM1, COX4I1, RASSF4, RTRAF, PRPS1, BNIP3L, TIMP1, IFI30, ARPC1B, ALKBH7, CMC2, ITM2B, RDH11, SRPRB, SMIM19, MNDA, UXT, CAPZA2, IGF1, LIN7C, STMP1, TMEM214, DEGS1, ATRAID, TSR2, DENND3, FOS, BRMS1, CNP, KTN1, GINM1, CYB5B, NOP16, STAT6, PON2, QPCT, G3BP2, PYCARD, AGA, SSR2, CCDC43, MGLL, ATF3, CHRAC1, TMSB10, YWHAZ, RNF38, CASP3, HINT1, CALR, VPS53, PABPC4, VPS26A, CLTA, BLCAP, YBX3, TMEM106B, AGPAT1, ERGIC3, CAPZA1, CSF1R, EVI2B, COMT, MCFD2, IRF3, NDUFA5, VBP1, COTL1, SLC48A1, FPR1, AIMP2, USP4, CDK5RAP3, PTDSS1, NAMPT, NINJ1, HSPA8, ATG7, BACE1, S100A6, CCNJL, RSAD2, MLX, APH1B, EMC4, SKI, FCGR1A, COA3, SEC13, ATP9B, EIF1B, NDUFS4, MS4A4A, SH3BGRL3, THEMIS, SUGT1, ME2, SEC22B, CARM1, ARHGAP26, TMEM167A, DDA1, TIMM17B, CTSZ, POLDIP2, RNF11, OGFOD1, PER1, TPRG1L, DDX41, ACOT13, SPTAN1, EMC8, CARHSP1, LNPK, CAMLG, GALNT11, CD53, OAZ2, UROS, ZNF703, GRN, HMOX1, RHOC, AP1S2, TMEM141, PRDX3, ABRACL, LAMP2, EMILIN2, CHORDC1, PLPBP, COA6, TSPAN3, SAP18, CSDE1, PRXL2C, UQCRQ, PSMA2, CSTB, GPNMB, STK24, DUSP3, HSP90B1, MGST2, JTB, FXYD5, PRF1, EHBP1L1, TXNDC12, LY86, RAB13, TMEM160, SEC62, SUB1, MAPK1IP1L, GTF2H5, PMVK, AURKAIP1, LILRB5, EIF5, CYP1B1, SELENOF, SUGP2, SEC14L1, UBR7, LYZ, DNAJB9, DBNDD2, DNTTIP1, PSMB6, DBI, EVI2A, COX7C, KDM5D, COPE, ARHGAP5, UBL7, CYP27A1, ISOC1, C3AR1, DHRS7, SLC2A3, BCL7B, MYL6, PGM2, SCCPDH, MICOS10, CLEC7A, IQSEC1, BUD31, COX5B, KRTCAP2, POLE4, ST6GAL1, NDUFS7, ITGAM, MT-ND2, SLC61A1, SURF4, NUGGC, STK10, CLPP, PAFAH1B2, UBE2B, UBE2Q1, ECHDC1, RPP25L, ZSWIM8, SLC31A2, TSG101, TIGAR, ZDHHC3, RALB, TPMT, CYBC1, OAF, SERTAD1, MTCH2, LY6E, RAB8B, LPCAT3, ZMPSTE24, ZNHIT1, SERTAD3, SRGN, NDUFB4, OSTM1, XAF1, DERL1, TMED7, VTI1B, SEPHS2, RHBDD2, DDOST, RNASE6, MDP1, GPI, CDC23, NCOR2, VMA21, ARL1, B4GALT1, DCTD, IKBIP, TECR, GMFB, NTAN1, UBALD2, SDSL, BKGD, DSTN, ZFYVE21, CRY1, CD99, PCMT1, PDK4, UBC, EIF3L, SAMD3, CHMP1B, EMP3, LAMTOR4, DDX1, SNRPB, ISOC2, RSRP1, PSMC2, NDUFA9, COMMD2, EIF1, NUS1, GOLGA5, YPEL5, MICAL1, ERG28, TMBIM1, KXD1, PSMB4, ARL8A, TMSB4X, TIPE2, SYS1, GDI2, SEM1, AMZ2, ARL2BP, CHCHD5, POLR2E, TMEM33, MMP9, ZNF655, BABAM2, ADH5, MAP3K13, BRD1, HNRNPH2, ATP1B1, UBE2I, ATOX1, SYNGR2, IFI44, SPOP, SMIM20, NEDD8, HHEX, SLC25A11, DNPH1, FCGR2B, ARF3, EIF3H, GSTO1, SERF2, BABAM1, STT3A, MKNK1, SNRPG, LGALS3, NHP2, FAM53C, KPNA6, RBM7, M6PR, ACTR2, TMEM150A, PGM1, PPP1R16B, TIMM21, TREM2, MT-CYB, BLVRA, SUPT4H1, PTPRO, OSER1, RPN2, PSMD14, GLRX5, IL10RA, PAIP2, HPSE, SAYSD1, H3-3A, CDIP1, TMEM167B, KCTD7, LRCH4, TMEM179B, CTDNEP1, GLUL, SLC39A1, GTF2E1, SUCLG1, SCNM1, COPS5, TMED3, EFHD2, CCNY, IGFLR1, SPATS2L, VPS26B, CYB5R1, CMBL, DCTN3, PMAIP1, METAP2, GBA1, FOLR2, GPX4, RBX1, CERS2, AGPAT2, SF1, LMAN2, RAB4A, NDUFA8, PEA15, SLIRP, RAB7A, EIF4E3, SMAP1, ARL6IP1, TIMM22, FCGR2A, SPR, GTF2B, BRI3, NCBP2, EIF4B, GAA, CD163, DYNLT3, ORAI1, SLC50A1, RAB2A, SLC29A3, GMFG, SDE2, SPTSSA, CALM3, HGS, UBE2N, RAB1B, MLEC, SCARB2, CPPED1, IMP3, VASH1, TSN, MIEN1, TMEM106A, PLGRKT, MAPRE2, NRP2, POLR2G, MIMS2, ATP5PD, SREBF1, BLOC1S1, ANAPC11, POLR2L, MANF, CHMP3, LAGE3, AHSA1, ALDH6A1, RHOG, GNL3, SMS, UBA52, SLC39A7, ATP6V1F, TWSG1, EMD, CLINT1, ACP5, MT-CO2, SNX12, THOC7, RCN3, ACTB, NEU1, TOMM5, LAPTM4B, MT-ATP6, GTF2A2, FYTTD1, NME4, ZNF593, TMEM230, PPP1R11, SEC22C, F11R, SF3B6, DCXR, MGST3, GNG10, MAPRE1, SCAND1, ELOC, TMX2, MYO9B, CEBPG, ECM1, BBLN, GTF3C6, PRKAR2B, INSIG1, RRAS, NAA38, CD3D, CDV3, COX6C, CKS2, SEC61G, B4GALT5, MTLN, PRDX4, ATP6V0E1, VKORC1, ZNF706, UBL5, ZNF580, USF2, NICOL1, RILPL2, CPVL, COPS8, IGSF6, BACC1, MOSPD3, SLC25A5, TBC1D2B, MAN2B1, FPR3, LSM10, GOLM2, RNF213, COA4, FAM162A, FIS1, RAB22A, PFDN5, PPT1, DYNLRB1, CTSA, COMMD6, UQCR10, BRK1, SLC39A3, ARF4, LMO4, NR4A3, RAB32, TMEM59, IGF2R, GADD45B, SELENOP, NDUFB7, ATP5IF1, PRAMEF10, DAD1, DPP4, MEGF9, FAM174B, DAPK1, ANAPC13, ARHGAP9, CCDC47, TMEM208, KCNJ5, CDC42SE1, DUSP1, SENP3, INPP5B, HERC2, UAP1L1, POMP, PRDX5, MT-ND1, S100A4, SLC35A5, CYTH4, PDIA3, POLE3, APEX1, RTN4, MT-ND3, TOR1AIP1, JOSD1, RANGRF, PPP4C, MORF4L1, PPIB, NOP10, SOD1, S100A11, DNAJB6, SFT2D1, PIGC, GPR137B, TMED10, REEP5, SAMD9L, NABP1, BZW1, GTF2A1, PIK3R5, PPP1R8, H1-0, EIF4H, SCAMP1, SYF2, HIGD2A, PSMD10, FUCA1, COX15, C6orf120, SET, TUBB, UBE2J1, PILRA, MMP19, TMEM205, WDR6, SELPLG, POLR3K, CIITA, SMIM15, PSMA7, VDAC1, ATP5MC2, LHPP, ARL6IP5, SCAMP4, RARS1, RACK1, HSPH1, ALOX5, AP2S1, ANXA2, PARP9, GABARAP, CMAS, FAM174C, TIMM50, SDCBP, SNN, SERPING1, ATP5PF, NDFIP1, IMP4, TM9SF1, DDIT4, YWHAB, TALDO1, SNAP29, ALG8, PSMD11, GNS, CNIH4, PNRC1, BCL10, OGFOD3, TRAPPC2L, FAM107B, HACD4, AKR1B1, MT-CO3, ZFP91, MTX1, TMED5, CSRP1, TM9SF2, PEBP1, TMEM14C, CCL23, TCN2, PLIN2, STMN1, SLC71A1, RNF13, SLC39A8, PEMT, SNF8, PRCC, BAG1, SMIM14, RSL1D1, NGDN, SERPINB6, ECHS1, SLC38A6, SMARCB1, CD164, PAK1IP1, PHLDA2, PNP, HTT, HDGF, MTMR14, APPBP2, ACAT2, STOM, NUTF2, CYTH1, PBX3, TMED2, TMEM109, SNAPC5, NSMCE3, NAA60, COX6B1, LILRB2, MIF, HEBP1, RAP1GDS1, TYK2, DUSP23, RTL8C, MOCS2, STARD3NL, TIMM23, SIGLEC1, DNAJA4, NONO, KIFC2, NAA50, CMTM3, PTAFR, TNIK, ACTG1, MCUR1, FES, ECH1, ATP6AP2, DOCK2, PTPRA, CRYZ, CCNK, KDM2A, HSPA1A, FTH1, MORF4L2, IL4I1, PYURF, GRK2, CHMP2B, SH2D1A, DENND4B, KLRD1, CISD1, HCCS, LCK, VPS25, UNC13D, AIF1, CREM, PSMD9, ATP6V1D, TMEM50A, MPEG1, TMEM9, AAMDC, UBE2D3, TOB1, IFI6, WBP11, ABHD14A, GLO1, APIP, SNRPC, BTD, RBP1
Column: Table_2.xlsx-Cluster_5_2D_MDMi-Unnamed_0

Paper: PMC12932485 (part 1 of 5)
